Gene lists read by software from the paper's tables and supplementary files (Rummagene). Names were converted to human gene symbols, whatever the organism studied; row order is not kept.

Genes (6): DEFB4A, RARRES2, DEFB1, DEFA4, S100A7, DEFA6
Column: antioxidants-10-00446.nxml--Gene
Caption: affect antimicrobial properties of bactericidal molecules in epithelial barriers, including skin and gut‑associated AMPs (**Table 1**)  Skin‑ and gut-associated AMPs that are functionally modified by cysteine-dependent redox cuesDEFB1DEFB4ADEFB103BDEFA6DEFA1-DEFA3DEFA4S100A7RARRES2

Paper: PMC7998263
